Paper: PMC6879499
Gene lists read by software from the paper's tables and supplementary files (Rummagene). Names were converted to human gene symbols, whatever the organism studied; row order is not kept.

Column: 41540_2019_119_MOESM4_ESM.xlsx-Pathway_Map_Proteins-Ageing_PPI_Network_Name; 41540_2019_119_MOESM4_ESM.xlsx-PPI_Degree-Ageing_PPI_Network_Name
Caption: of the above pathway map was built using STRING database (Fig. 3b; Supplementary Table **S3**)  Supplementary Table S3
Genes (110): CREBBP YWHAZ MLST8 AKR1B1 HRAS CLIP1 BNIP3 PDCD4 RB1CC1 SIRT6 SLC7A5 POLDIP3 EP300 RAC1 EIF4A1 PDPK1 PIK3CA SIRT1 PRXL2B IRS1 DDIT4 TRIM24 NFE2L2 RHOA NFKBIA FKBP1A PPP2R1A ULK1 PTGER1 KEAP1 PTGES HIF1A PRKCA NAMPT FOXO3 EEF2K EIF4B PIN1 PML STK11 NUDT9 CAMKK2 NDRG1 SREBF1 MAP2K1 FZD1 RPS6 TSC2 AKT1S1 DEPTOR CRABP2 RICTOR TNFRSF1A ATG13 PRR5 PPARG PLCE1 NF1 NQO2 MAPK1 SOS1 WNT1 PXN GSK3B PTGFR MDM2 ADCY10 DVL2 RYR2 GRB2 PPARGC1A PDE4B RAPGEF3 TNF PLA2G2A RPS6KA2 RHEB PTGS2 STRADA AKT1 YARS1 INSR PTGS1 BRAF PRKAG1 PARG FKBP8 RPS6KA1 PTEN CDKN1B TP53 PLCB1 TSC1 EIF4EBP1 EEF2 MAPKAP1 CALM1 EIF4E LPIN1 CCT2 EGLN1 RAP1A MTOR IKBKB RPTOR PARP1 SGK1 URI1 PPP1CA UBTF

Column: 41540_2019_119_MOESM4_ESM.xlsx-PPI_network-Node1
Caption: of the above pathway map was built using STRING database (Fig. 3b; Supplementary Table **S3**)  Supplementary Table S3
Genes (84): STRADA SOS1 MDM2 HIF1A PXN PTEN PLA2G2A HRAS RHEB PPARGC1A FKBP1A TP53 PML TSC2 ATG13 PRR5 RHOA EGLN1 PRKAG1 PDPK1 PTGER1 PTGFR CALM3 GSK3B EIF4E IKBKB NFE2L2 ULK1 PIK3CA PARG WNT1 CALM1 RYR2 CCT2 SREBF1 YWHAZ FOXO3 FZD1 NFKBIA CALM2 PTGS2 MLST8 EIF4A1 AKT1S1 PRKCA PLCB1 RPTOR GRB2 RAP1A SGK1 DEPTOR EIF4EBP1 RICTOR MAP2K1 PPP1CA PPARG MTOR BRAF INSR RPS6KA1 ADCY10 TSC1 UBTF RPS6 DDIT4 PIN1 RAC1 NF1 STK11 PPP2R1A IRS1 EEF2 RPS6KA2 CREBBP EP300 PARP1 NAMPT NDRG1 PTGS1 RAPGEF3 CDKN1B PRXL2B TNF AKT1

Column: 41540_2019_119_MOESM4_ESM.xlsx-PPI_network-Nodel2
Caption: of the above pathway map was built using STRING database (Fig. 3b; Supplementary Table **S3**)  Supplementary Table S3
Genes (100): EIF4B TSC2 SGK1 CREBBP EEF2 RB1CC1 CAMKK2 PTGES CDKN1B BNIP3 HRAS PRXL2B MAPKAP1 PARP1 NAMPT PTGFR PLA2G2A INSR PLCE1 IKBKB TSC1 PLCB1 CALM1 AKT1S1 TP53 RPTOR URI1 DVL2 PPP2R1A PTGS1 PXN NFE2L2 GSK3B MAP2K1 PDE4B PDCD4 EIF4E PPP1CA EIF4A1 KEAP1 TNFRSF1A RAC1 STK11 RPS6KA1 PRR5 RAP1A AKT1 MDM2 CCT2 NDRG1 PTEN PTGS2 FZD1 PPARG RAPGEF3 SIRT6 PML FKBP1A GRB2 RYR2 IRS1 LPIN1 RICTOR TNF RHEB MAPK1 CALM3 BRAF RHOA YARS1 EP300 NFKBIA SREBF1 TRIM24 ULK1 UBTF RPS6KA2 FKBP8 PIK3CA CALM2 PRKCA PTGER1 MLST8 MTOR EIF4EBP1 HIF1A SIRT1 DEPTOR NF1 ATG13 PIN1 YWHAZ SOS1 EEF2K PDPK1 CLIP1 PPARGC1A DDIT4 RPS6 PRKAG1

Column: 41540_2019_119_MOESM4_ESM.xlsx-Network_Analysis-name; 41540_2019_119_MOESM4_ESM.xlsx-Network_Analysis-shared_name
Caption: of the above pathway map was built using STRING database (Fig. 3b; Supplementary Table **S3**)  Supplementary Table S3
Genes (106): TNFRSF1A SGK1 PRR5 PTGER1 GRB2 IKBKB CAMKK2 FKBP1A NF1 EIF4E PXN NFKBIA IRS1 WNT1 RICTOR EEF2K CCT2 YARS1 RB1CC1 LPIN1 RPS6 MAPKAP1 CALM2 DDIT4 EEF2 BNIP3 PRXL2B PDE4B EGLN1 DEPTOR MLST8 PIN1 PDCD4 PARP1 PLCE1 RAPGEF3 STRADA SOS1 AKT1S1 PLA2G2A SREBF1 CREBBP FKBP8 PPP1CA PML URI1 MAPK1 ADCY10 CDKN1B NAMPT PPARG PRKCA PARG TP53 TSC2 RHOA GSK3B TNF PTGFR EIF4EBP1 CLIP1 PTEN AKT1 EIF4B FOXO3 MDM2 SIRT1 PIK3CA RPS6KA1 SIRT6 RYR2 CALM1 KEAP1 TSC1 RPTOR CALM3 PLCB1 STK11 INSR PRKAG1 YWHAZ PTGES HRAS TRIM24 EP300 EIF4A1 PPARGC1A PPP2R1A MTOR PTGS2 HIF1A PDPK1 UBTF FZD1 DVL2 BRAF MAP2K1 NFE2L2 ATG13 RHEB RAC1 NDRG1 PTGS1 RPS6KA2 ULK1 RAP1A

Column: 41540_2019_119_MOESM5_ESM.xlsx-Docking_Score-Unnamed_0; 41540_2019_119_MOESM5_ESM.xlsx-Rank_Normalization-Unnamed_0; 41540_2019_119_MOESM5_ESM.xlsx-Network-effect-Unnamed_0
Caption: docking scores were generated for selected 45 proteins against all test compounds (Supplementary Table **S4**)  Supplementary Table S4
Genes (23): PIN1 PARG XYLT2 NAMPT PDE4B EP300 GRB2 CAMKK2 PTPA PTEN MDM2 PDK1 PTGES ULK1 PARP1 KEAP1 SIRT6 NQO2 RPS6KB1 MAP2K7 SGK1 PPP1CA AKT1
